Paper: PMC12632050
Source: Rummagene, which extracts columns of genes from supplementary tables. Genes are given as human symbols even where the study used another organism, and not in the table's order.

Column: 12943_2025_2425_MOESM10_ESM.pdf-0-Unnamed_0
Genes (10): AXIN2, BIN1, CEP63, EYA4, KIF13A, MPDZ, SMC5, SP140L, ST6GALNAC6, TSEN15
